Paper: PMC3961224
Source: Rummagene, which extracts columns of genes from supplementary tables. Genes are given as human symbols even where the study used another organism, and not in the table's order.

Column: pone.0090052.s001.docx-0-Gene
Caption: methionine/folate metabolism and carcinogen metabolism was determined in pancreatic cancer cases and control groups (**Table S1**)  Genotype Frequencies in Selected SNPs. (DOCX)  Click here for additional data file
Genes (17): TNF, OGG1, NOS3, XRCC1, ERCC4, ERCC2, GSTM1, CAT, CYP2A6, UGT1A7, TLR4, MTRR, GSTM3, MTHFR, SOD2, APEX1, ATM
